Paper: PMC4811611
Gene lists read by software from the paper's tables and supplementary files (Rummagene). Names were converted to human gene symbols, whatever the organism studied; row order is not kept.

Column: v1.xml-Table_1b-Participant
Genes (8): C7 C2 C6 C12orf57 C5 C4A C9 C3
